Source: Rummagene, which extracts columns of genes from supplementary tables. Genes are given as human symbols even where the study used another organism, and not in the table's order.

Genes (13): C5AR1, CADM1, CCR7, CD14, CD163, CD19, CD274, CD5, CD83, CD86, CLEC4C, NCAM1, THBD
Column: DataSheet_1.docx-0-Marker
Caption: FACS tubes (Falcon® Brand, VWR). Before addition of the cocktail of 20 monoclonal antibodies (**Supplementary Table 1**)  Click here for additional data file

Paper: PMC9846644
